Paper: PMC13567030
Source: Rummagene, which extracts columns of genes from supplementary tables. Genes are given as human symbols even where the study used another organism, and not in the table's order.

Column: v1.xml-Table_4-Gene_Symbol
Genes (10): CTSB, AGTR2, MMP2, SRC, CTSS, MMP9, AGTR1, PTGS2, REN, ACE
